Paper: PMC11480775
Source: Rummagene, which extracts columns of genes from supplementary tables. Genes are given as human symbols even where the study used another organism, and not in the table's order.

Column: v1.xml-Table_1-Chemokines
Genes (11): CXCR6, CCR7, CCR4, CCR9, CCR10, XCR1, CCR3, CXCR4, CXCR5, CX3CR1, CCL20
